Paper: PMC11711495 (part 6 of 8)
Source: Rummagene, which extracts columns of genes from supplementary tables. Genes are given as human symbols even where the study used another organism, and not in the table's order.

Column: 41467_2024_54715_MOESM5_ESM.xlsx-WM_Severe_vs_Moderate-Gene_name
Genes (2242): UBXN6, HNRNPK, SLC25A3, HES6, SCN1B, NFE2L1, PTPN11, TMOD2, SYT1, SPIDR, NDUFC1, SORBS2, ANGPTL4, PNMA8B, NENF, C3, SUMO2, PPM1B, ADCYAP1R1, RPS15A, CCM2, KCTD2, HEPN1, IQSEC1, NEUROD2, FADS1, RPL36AL, LMNA, SV2B, ELK1, CYCS, MYL6B, PHGDH, ST18, CRYL1, SYNE1, SH3D19, PRKAR1B, CTNNB1, LHPP, SYNJ1, MAP4, NRGN, RETREG2, YWHAZ, DCTN1, ATP5MC3, AGPAT3, RPS2, BTBD8, AGT, TBL1XR1, CTSD, STAG1, SQSTM1, GABRB3, NHP2, BSCL2, DYNC1I1, ELF2, CASC3, HSPA12A, OPALIN, SNRPN, PCSK1N, CDKL5, RAMP1, NACAD, NCS1, RDH11, SLC12A2, FAM131B, PRRT2, GABARAPL1, MTUS1, PKP4, TNS1, ANO4, SLCO1A2, GAB1, FAXDC2, MTPN, BRSK1, KIFAP3, SLC12A5, CHRM3, TJP1, UQCR10, BAALC, RPL17, ASPH, RTL8C, ERH, RHOB, PLEKHA5, PLS3, SMG5, ERC1, FUS, PCSK6, TRPM3, RPS11, UQCRC1, MAPK8IP2, RPL28, DNAJC6, PRKCA, MEF2C, ATP1A3, CSNK1A1, SCCPDH, PRRC2B, ACTN1, PTMS, ATP2B2, DOC2A, NGEF, IDI1, WIPI2, PTPRN, ATP6V0D1, SSR1, CLTA, NECAB1, ATP1A1, SPOCK3, RPL8, PSMB2, COX6C, NRCAM, ENOX1, RPL18, SRI, RPL19, EVI2A, NPM1, RUNDC3A, CNKSR2, STOML1, CCK, KCNMB4, TMEM87A, ARL6IP5, USF2, MIGA1, PSMA7, HDAC11, EPM2AIP1, MIF, BRSK2, COX7A1, RAP2A, FBXW5, NABP2, NUCLEOLIN, DYNLRB1, ILF3, NDUFA2, PSMD4, SMIM29, ZYG11B, ERC2, ITSN2, BEX2, RPL17-C18orf32, SLC7A5, CTTN, TPI1, RPS10-NUDT3, MGAT5, TBCB, RPS24, LRRC8B, GNL1, TMEM219, CCSER1, LDHB, CAMK1D, CTDNEP1, RABGAP1, ARHGEF7, GPC5, PHC2, HEPACAM, B3GAT1, ARL8A, SLC39A10, RAD23A, SLC4A10, CYP27A1, KCNJ10, CD9, TBCA, AP1M1, MZT2A, PRKG1, GRIA2, FMN2, ATP5IF1, ARHGAP1, TXN, ASAH1, CTBP1, GHITM, STX12, TP53INP2, USP7, GDA, AZIN1, PLEKHA1, EPN1, HINT3, APMAP, HNRNPA0, DDX6, ATP6V1F, NCKAP5, UBTF, SORL1, DIP2C, APLP2, RPS12, SCN2B, PPP2CA, LPGAT1, CD81, SMARCA5, ATN1, RAPGEF2, FXR2, ACSL3, UBE2E1, NARF, ACER3, MYO5A, APOLD1, TTC1, RAB5C, ETFB, RAB11B, MGLL, ZBTB18, POLR2I, ERMN, ATP9A, XRCC5, RAB3C, SET, ZBTB20, DHFR, SLC6A7, LAMTOR1, JMJD1C, ITCH, FKBP8, MAN1A2, GJA1, HPCAL4, RGS7, BHLHE41, GPX1, SAFB, LRP1, CCT3, STAG2, RPL12, KRTCAP2, DAAM2, CDS2, SYNGR1, H1-10, RB1CC1, HSPA2, ARHGAP35, FKBP2, MCRIP1, MAL, YARS1, SNRNP70, FGF14, PICALM, CADM4, DPP10, RAP1GDS1, NELFB, FUT9, NDRG3, APP, ANKRD40, CTXN1, GPR162, RPS4Y1, PPIB, MT1X, TSR2, BNIP3L, ARPC2, GUK1, GPR155, C1orf122, CAMK2A, TMEM151B, HNRNPAB, TCEAL2, OAZ2, ERBB3, GABRD, TUBB4A, PTK2B, CAMK2B, ARFGAP1, GPM6A, DMD, ATP5PO, WSB2, SLIT1, RAPGEF4, ATP6V0B, RAD23B, LMO4, CERS4, RPL24, RANGAP1, MINK1, GOT2, SPCS2, SYNGR3, CLDN5, TPM3, FAM219A, SERPINI1, ABLIM1, CD74, COX7C, DDR1, NAA38, MSI2, ACTG1, RAB6B, NISCH, NTM, EFR3A, MED15, EIF3L, CLIP1, BLTP1, DLG4, KIAA1191, NDUFA5, NDUFV1, AK5, CAND1, ATP5MJ, CHCHD2, RPS3, EPB41L3, TMTC4, HAGH, LINGO1, TTC9B, GRSF1, ADGRB2, CNDP2, CAMTA2, PDCD6, PSMB6, LYNX1, MDH2, EIF5, CELSR2, CNP, WDR82, ENO2, CAP2, MATR3, JAM3, MTSS1, HSPA8, DDX5, CTSF, TNPO1, KNDC1, ITGB4, DNAJB2, CKB, TCEAL3, IGF1R, CRYAB, GATM, SOX5, RAB1A, CARHSP1, LARP6, TSC22D1, PPM1A, SERBP1, MAPT, INPP5F, LANCL1, NDUFAF8, MT-ATP6, NOP56, FKBP4, COTL1, SH3GL2, ANLN, TECR, RPS10, BEX3, SND1, MAGI1, RAB18, ZMAT2, CNDP1, FA2H, CLCN6, RAB7A, WDFY3, TSPYL1, PTP4A2, EPB41L2, DLGAP1, NONO, DCLK1, SUMO3, ADCY1, RPRD1A, IDS, ADD1, NFKBIA, ZNF483, CCND2, PRUNE2, RHOA, ARHGDIA, ARHGEF2, ROMO1, MT-ND4L, SAP18, BCLAF1, COX14, NDRG1, ABAT, KDM2A, TUBB4B, PREX1, SCAMP5, SRSF3, NUMA1, SHISA5, EVL, ATP2C1, GRHPR, HIVEP2, AMPH, NDUFB10, HMGCS1, SNRPD2, DDAH1, KCND3, SEC11C, ATRX, STK25, VCAN, GIT1, NUDT21, NDRG2, RPL26, TPRG1L, RAB40B, PCMT1, CDC42SE2, HTRA1, ISCU, VMA21, P4HTM, IQCJ-SCHIP1, NLK, DOCK1, RGL1, UNC13A, MAPK10, SULT4A1, SCAND1, CLASP2, EFHD1, FAM168B, RPL7L1, STXBP5L, ATXN7L3B, CACNB2, TUBB, LAMP2, SEMA3B, GNAI2, COPA, IL6ST, FBXW7, GOLM1, ATP6V1H, NEFM, SPRYD3, HMGB1, TM2D3, SLC9A6, SSBP3, GLTP, SNCA, NCOR2, SCN3B, MACROH2A1, PLXNB1, LAMTOR4, ATL1, UBQLN2, CBFA2T2, KPNB1, SPPL3, ERBB4, PCLO, PDZD4, SEC61A1, KIRREL3, ATP1B1, RACK1, ATP6V1A, NAV1, TMEM9, BCL6, DOCK9, SCG5, HSP90AB1, SNN, ACSL1, DIPK1A, MKLN1, TUBA1A, SGCB, GLUL, MT-ND1, SPTLC2, ROGDI, TTBK2, HECTD4, UBE2B, MLLT10, RAD21, ALDOC, ANAPC5, TSPAN7, TLE4, RASD1, ALKBH7, DCXR, TRIP12, PNMA2, ATPAF1, AKAP8L, GPR37L1, RPL18A, HAPLN2, RAP1A, NUAK1, ERP29, PDS5B, GABBR1, STMN2, MLLT11, UBB, BMERB1, RHOG, SCN2A, HECTD1, KCNC2, STMN1, NEMF, NOP53, ASH1L, AP2B1, LGI3, QDPR, RPH3A, EIF4A2, AP3D1, MT1E, FGFR2, TTYH2, COX6A1, OAZ1, SMIM14, CPT1C, PRNP, CACNA1C, WDR7, NPC1, SLCO5A1, SEM1, FRMD5, CCT7, LY6E, NDUFS6, BAG6, SELENOW, MRPL20, CLCN4, PITPNC1, CARNS1, UBE2N, RPS17, ARF1, PAIP2B, ACOT7, SAT2, NUDCD3, LRP4, R3HDM2, PSMB1, NDUFS1, PRKACB, SOX10, CLSTN3, MYL6, NEDD8, LRPAP1, COX8A, OGDH, PTPRS, RAP1GAP2, GNG7, RPL13, RGCC, PDE2A, LIPA, PSMD8, RBFOX3, AGAP3, PMP2, NFASC, RPL37A, MEF2D, ECE1, FKBP1A, TENM2, TNPO2, WBP2, KCNB1, CCT8, UBL5, PPP2R2B, RHOBTB3, OS9, MAPK8IP3, MT-CO2, RPS7, PHLPP1, COMT, SLC2A3, MRPL28, GPS1, LSAMP, EEIG1, RTN3, TF, MT-CO1, OCIAD1, GRIA3, ADORA1, TCEA2, ATP13A2, ALCAM, RBPJ, MAP2, RPLP0, APOE, ROBO2, DCAF8, RPS14, ATRN, TNIK, PTOV1, TANC2, FCHSD2, CLASP1, UBA52, PTPRN2, MEF2A, SYN3, CNTNAP2, PIK3R1, C12orf76, CYTH1, CSRP1, GRINA, RPL14, PPFIA3, LARS1, RO60, ZER1, TMEM205, CTSB, DCTN2, BAIAP2, SNTA1, RGMA, SCOC, TOP2B, TPP1, MAPK9, UQCRQ, STMN4, IRF2BP2, CDK17, HNRNPDL, SLC35F1, ZNHIT1, ERI3, NDUFA12, BCAS3, RTN4, TLN2, NBL1, MAGED2, RCAN2, C1orf216, FEZ1, NMNAT2, SMAP2, SLC44A2, PAK3, SYNPO, RASSF2, GPRASP1, HK1, DDIT4, NEFL, CLIP2, VAPA, LRRC4C, GABBR2, GABRG2, SESN1, NSG2, ELOVL5, TBC1D5, SERINC3, KIF3A, PRKAR1A, RPL32, CYRIB, ENSA, BNIP3, MRTFB, AMER2, YWHAB, PCBP1, UBE2G2, INSR, RPS4X, FHIT, PSEN1, GAPDH, ATP6V0E2, CLU, UGT8, PLEKHB2, PSMD2, ADCY2, TRIR, HDGF, OLIG2, CACYBP, BEX4, VDAC1, PRKN, MVB12B, PHLDB1, HNRNPL, BRWD1, NFAT5, PPP3R1, GABRA1, KIF13B, SLC1A3, SPART, HOOK3, TALDO1, GABARAP, STMN3, B2M, PTPRZ1, LMTK1, BOK, KCNAB2, NAV3, SBNO1, KIAA1549L, MYO1D, DYNC1I2, CHD9, PINK1, SH3BP5, FAM107B, GIPC1, DCAF6, CPEB3, NUCB1, PPP1R7, CDC42EP1, FOXP1, NAP1L3, PPP2R1A, FIS1, WFS1, SYNGR2, SCAPER, UGP2, ACTB, TSR3, CLTB, CAPRIN1, PLP1, GNAS, LIFR, GAP43, FRA10AC1, ATP5MF, RPL29, R3HDM1, DDX17, GOT1, HIF1A, MAPK3, TTC3, SLC25A6, TMEM178B, FBXW11, GNAZ, ITFG1, CAP1, MMP24OS, HNRNPC, RPLP1, CPLX1, ITPK1, CLDN11, PKD1, PFN2, HSPA1B, MOBP, KLC1, PFKP, APPBP2, DEAF1, EFHD2, CAPNS1, YWHAQ, EHBP1, NDUFS8, ATXN1, NIPA1, SIRT2, PTGDS, TSPAN3, ZFAND3, UBA1, AIF1L, SLC8A1, CSNK1E, CIAO2B, TPD52L2, OLFM1, REEP2, SOX8, PRKCB, DOHH, ATXN7L3, CA2, NRG3, PMEPA1, ARPC5, PRKCSH, KIF3B, MICAL3, MORF4L2, CDC37, CHL1, GDI2, RNF141, CCNI, PPP2CB, CTIF, ARFGAP2, ALKBH5, EID1, TRIM44, S100A6, NBR1, AOPEP, YLPM1, VGLL4, RPS20, RORA, TMEM9B, PRH1, SETD5, NDFIP2, TMA7, APC2, PHYHIPL, PER1, HCFC1R1, SIK2, PSAP, ASPNAT, RTN1, ATP5ME, CHMP4B, RPL7A, PALM2AKAP2, IGSF21, RHEB, MBP, NAP1L1, ATP2B4, REX1BD, GDI1, ZMYND11, EIF4G2, FRRS1L, ACADVL, STX1A, MAP1LC3A, RPS8, CDK13, PSMC5, SGK3, FBXO2, MFN2, SYNJ2, LAMP1, HSPE1, MINDY2, C12orf57, RNF144A, SPOCK1, KIF1B, NCDN, ATP5MG, VAMP3, PIP4K2B, SARAF, MAPRE2, PRPF6, CHD4, FAR1, PSMD1, RNPS1, RETREG1, OPTN, FAM20C, HSP90B1, SF1, TXNL4A, PPA1, FAM107A, RAB14, SDHC, UBL3, PI4KB, NCAN, RPS3A, CHN1, LRRFIP2, ILK, PITHD1, PDE4D, SELENOP, EIF3J, TRIM9, NARS1, PPT1, EIF4G3, FRMD4B, OGFRL1, PFDN5, NLGN1, MGST3, XIAP, WIPF2, SYN1, RHOU, KHDRBS1, ADNP, ATP6V1D, ELOB, STK39, FLRT2, ITM2B, PNMA1, HMGN3, CNTNAP4, RPS28, AARS1, RABGAP1L, BEX1, EEF1B2, ASPA, SYP, FAM131A, SUPT16H, AMD1, FASN, MOG, EPB41L1, NAP1L4, PTTG1IP, GNB2, SNAP25, MAP2K2, TCP1, RPL23A, EIF4A1, SEZ6L2, SRP9, FHL1, RIMS2, CHGA, CLIP3, KIF5C, RYR3, BAIAP3, GDF1, MTCH1, KIF13A, DOCK4, GDE1, C18orf32, RBFOX2, RPL37, DSTYK, IFITM3, TMEM248, NIPAL3, RAPGEF3, RGS4, SLC2A1, PSD2, PCDH17, CDH20, KLF13, IP6K1, DLG2, RPL27, MT1F, STOX2, IFI27L2, IPO5, HSPA13, RPL38, TUBA1B, DNM1, RPL30, GSTP1, ZNF428, AP2M1, ARPP19, ZFHX3, SYNM, TRMT112, ERLEC1, SAMHD1, ANKH, PCDHA1, MADD, UBE2K, SYT4, CTNNA2, PRXL2A, ITM2C, BRI3, CNTN1, VCP, LAPTM5, RBFOX1, HNRNPUL1, USP34, PUM1, SLAIN1, ATP6V0A1, PTGES3, CERS1, ACTR2, KCNIP4, EIF1, NME3, PIN1, TUBA4A, RPL34, PSMC3, SPINT2, EFCAB14, MTCL2, CIRBP, CHMP3, SOD2, CAMKK2, ABLIM2, DGKZ, RPN1, PFKL, CYC1, CDIPT, YWHAE, TMEFF2, RNH1, TUFM, GRM5, EIF2S2, ASIC2, GNAI1, PAIP2, ARL2, BTBD3, MAP1B, ATP6V1B2, SDHA, HERC1, OTUB1, TAF15, DSCAML1, DBI, BCAR1, CELF4, PRR18, MTMR10, NDUFA11, CRMP1, PLD3, SCD5, ATF4, TCF25, TMEM59L, FRMD4A, MRPS21, H2AZ2, ITGB8, PSD3, KEAP1, PCNP, PLXND1, RPS25, LRP1B, GRB2, CEP170, TAGLN2, GSN, UQCRH, SLC22A17, DSCAM, PIP4K2A, LONRF2, DKK3, CYFIP2, BBLN, EPS15, ZHX3, DNM1L, ARHGAP32, ARRDC2, COPRS, PLIN3, KLHL24, RBM6, PRKAR2A, RRBP1, SHISA4, CNTN2, RPLP2, TM9SF2, AAMDC, CBX5, BCAN, TMEM258, IL1RAPL1, NDUFS3, UCHL1, GADD45GIP1, GRID2, GAS6, SLC48A1, NME1-NME2, RAC1, UBA2, TMEM14C, NPDC1, HNRNPUL2, GAMT, BBS2, PADI2, YY1, GPRC5B, VPS51, ZMAT3, PRKCZ, LSM4, CDC50A, EMC2, MZT2B, CCDC124, OAT, CCDC85B, TTLL7, SRCIN1, INF2, RER1, STARD7, NAT14, MXI1, CLDND1, CSRNP3, PLCB1, FAIM2, PRKCG, CDK5R1, SELENOT, ATP5F1A, DDX3X, MT1M, RTF2, AIP, PHYHIP, VTI1B, RABAC1, HNRNPR, NCKAP1, PPP1R9A, EEF2, CTNNA3, PUM2, N4BP2L2, BASP1, EIF3K, PRRC2C, TIMM13, SYBU, GRIPAP1, EDF1, NDUFAB1, MACF1, SORT1, STXBP1, ENC1, CANX, ATP5F1B, MT3, PAPOLA, DGCR2, SCRN1, EWSR1, NDUFS7, WDR83OS, RPS15, SPOCK2, ATRNL1, NCALD, RPL22, POMGNT1, FNBP1, DNAJC7, PRDX5, APOL2, SEMA4C, RPL11, CKAP5, FSCN1, FBXO44, ARPC4, ZFTRAF1, CLIC4, SERINC1, NELL2, MT-ATP8, BTBD9, CABP1, NDUFB9, SREBF1, PSMB3, GJB1, DAPK1, TAF10, ZFR, ATP6V1G1, TMEM59, MYO6, LAMTOR5, NICOL1, CUX1, PLCD3, SH3GL3, PPM1K, SON, PRRC2A, RPL3, CPE, PCBP2, DSTN, SECISBP2L, ZNF24, RYR2, PLEKHB1, MARCKSL1, ARHGAP21, MT-CYB, OGA, COX5B, SERPINE2, FLOT1, APBA2, ANKHD1, KIF21A, TRIM8, PACSIN1, SF3B2, BAZ2B, CADM2, TTYH1, MID1IP1, KIDINS220, C1orf198, RAP1GAP, AAK1, MAST3, GPHN, KANSL1, SUB1, ARID4B, AKAP11, ADGRL3, CLCN3, TMEM259, CD99L2, PDP1, RAB2A, FAM53B, ATP5MC1, PSMB7, EEF1A1, RABL6, FTH1, THRA, PKIA, ADD2, CHCHD10, RPL10A, DRAP1, HIP1, TMCC2, NDUFB8, HACD3, IST1, TKT, EXOSC6, GFOD1, KDM4B, MT2A, DACT3, ZSCAN18, PEX5L, RNASEK, CSNK2A1, RPS26, CACNA2D3, COMMD6, RPS18, PSMB5, KIFC2, MICAL2, PPP1CC, PAFAH1B1, B4GALNT4, MAGI2, TMTC2, NRSN2, SUGP2, SELENOK, ATXN2, ACAP3, EEF1G, RCN2, PCDH7, RNF13, PAFAH1B2, VAMP2, KCNQ5, VPS35, AHNAK, BAP1, HLA-C, GPI, TMX2, AHCYL1, CTNNA1, DYNC1H1, PACS2, SCN8A, PABPC1, NRXN2, RNF130, HSPA9, PLAAT3, ARHGAP26, RNF167, KIAA1217, SMARCA2, ITSN1, RPL35A, ZKSCAN1, RPL36, SCYL1, CFL2, GRK2, SEL1L, PLEKHH1, COXFA4, KCNQ2, ANXA7, CCDC92, TPPP3, COX7B, REEP3, ARHGDIG, AIG1, ABI2, SYN2, NEO1, MBNL2, PTPRJ, WWOX, BCAP31, SSH2, PET100, LAPTM4A, EEF1A2, ZNF706, USP22, DPP6, SH3GLB2, LTBP3, S100A13, TMSB10, FAU, GNG3, SIK3, PRMT2, HRAS, AUP1, CYP51A1, MAP3K5, DHCR24, PIGQ, CLCN7, UROS, SOD1, PNISR, UBQLN1, CDH2, SPARCL1, C1orf115, PMVK, TOLLIP, RBM25, CAMK2G, POLR2E, UBC, ZNF536, CAMLG, GPM6B, OMG, VXN, MACROD2, RALY, PDK4, SESN3, A2M, HSPD1, PCBP4, HNRNPA2B1, ADAR, SF3B1, EMC10, AP2S1, TIMP2, GNPTG, NPC2, CD63, DIRAS1, DLC1, COX6B1, RPL7, SRP14, TRIM28, PTPA, TPRN, PEA15, MYT1L, CPLX2, GOLGA7, COX4I1, MBD5, PPP1R1B, ZNF609, ATP6AP1, NTRK2, RPL6, MLLT6, BAD, TSC22D4, FAM217B, CNBP, ROCK2, AURKAIP1, NDUFB2, PRPF8, PDS5A, YIPF4, BLOC1S1, SLC25A23, NCAM1, NUDT4, MRAS, CORO2B, TMEM151A, NAP1L2, HSD17B4, NUDT3, RCAN1, CHPT1, MT1G, NDUFB6, NDUFV3, ATP6AP2, FNIP2, RPL27A, COX7A2L, PCGF5, LRIG1, LMBRD1, SERPINB6, CADM3, TLE5, CSDE1, CD99, TNK2, DPYSL5, CALM3, GLS, CLSTN2, LDB2, PYGB, RIMS3, KIF1C, DPYD, ATCAY, RAB3GAP1, NKX6-2, RNF11, CAB39, TGOLN2, HNRNPH3, SEC62, AP1B1, SELENOH, DNM2, WASL, RAN, PUF60, KIF1A, ADAM11, CA11, IPO13, MYO9A, SLC6A8, ASTN2, KCTD17, DICER1, HHIP, TOMM20, CX3CL1, LUC7L2, WSB1, C6orf89, PIGT, KBTBD11, RPL13A, RRAGA, VPS41, CALR, GALNT15, NME1, SUN2, HDGFL3, UBE4B, ATG13, OLIG1, PHLDA3, NCKIPSD, SLC1A2, RPS19, ATP5F1E, ENDOD1, ADIRF, RUSC2, SERP1, VWA1, PREPL, SLIRP, FEM1B, HLA-A, BRI3BP, TMX4, CEBPB, MAP2K4, PAQR6, RPL5, PTN, HNRNPA3, RNF187, JUN, CCP110, PPDPF, RPS9, CDC34, CD44, BRK1, UQCR11, HIPK2, PMP22, CXXC5, ZNF358, NIPBL, PABPN1, ZNF638, ABL1, CALM1, ITGAV, GPX4, MGST1, MRFAP1, DPYSL3, KLHL2, PDZD2, POLR2A, COX7A2, TMEM160, COPE, JUND, TUBB2A, HPCAL1, SDC3, CNRIP1, JTB, CHST1, ARF5, WAC, JADE2, RPS23, SH3BGRL3, PLEKHM2, BLCAP, TMED10, TAGLN3, ARLN, YWHAH, DUSP8, NALF1, FBXL7, CST3, CALY, SORBS1, BSN, ST13, SIRPA, MAP1A, NACA, LITAF, ATXN10, NAA10, FXYD1, ACTR1A, SV2A, TM9SF3, PNPLA6, KAZN, PGK1, MAPK1, FDFT1, SPECC1, PPP3CB, ARF3, HSPH1, RPS16, ELOVL1, PAK1, EXOC6B, FBXL16, TYRO3, CRIP2, ITPKB, RPS19BP1, MED13, DYNLL1, ZCRB1, CDK14, GPC1, SBF2, MPC1, SCG3, NUCKS1, NDUFA10, TSPYL2, NDUFB4, ATP5MK, NEGR1, PSMD13, CHD5, WDR47, ADAP1, SNU13, SNAP91, KIF5B, AP2A1, HNRNPU, PTEN, ATP8A1, PFN1, ZNF652, PTMA, IP6K2, GSTO1, GPATCH8, SLC8A2, OTUD7B, HNRNPM, ELAVL4, RHBDD2, DYNLL2, SMG7, PRDX1, ATG7, P4HB, MT-ND4, PIM3, RPL23, MEGF9, YPEL5, BIN1, AGBL4, TMEM132A, SPAG9, API5, PARK7, NSD3, GFAP, DNAAF9, LNPEP, PFDN2, MRPS26, NDUFB7, TIAM1, MT-ND5, POLR2L, MAFG, IPO7, MAPK8IP1, PKM, RAB6A, LY6H, PPP2R2C, NDUFB1, HADHA, CAMK2D, EPHB6, NPTXR, IGFBP7, KDSR, TMSB4X, WDR13, RAB11A, ELAVL2, GABRB2, NRDC, PRDX2, AP2A2, TEF, CAMKK1, GNAQ, HLA-E, PSMD3, RAB21, MFSD6, MAML2, NDUFC2, DENND4A, RPS13, VDAC3, APOD, RPSA, TMBIM1, GUCY1B1, CASKIN1, WASF1, PRKACA, EIF4B, UQCRB, SSR4, ECHS1, SEMA4D, MOAP1, SLC6A1, UNC5C, DDX24, FOXN3, ANAPC11, EIF3I, WASF3, PI4KA, MT-ND2, ABCA2, DHCR7, MT-ND6, GLDN, RAB3A, NPTX1, STX8, CACNG8, ATP6V1C1, REEP5, GAB2, MRPL41, TNRC6B, DPP7, PJA2, MAN2A2, G3BP2, UBE3A, PCDH9, AGAP1, ENTPD6, HGS, PARP1, C19orf53, HUWE1, TCEAL4, ATP6V1E1, PEG3, NDUFS5, DNAJB1, SVIP, CELF1, KLHDC3, ATP5F1D, LDHA, UBXN1, PEBP1, ABCA3, RAPGEF5, PNMA8A, ZBTB16, MDGA2, BACE1, DSE, PHPT1, HIGD1A, CIT, STUB1, ARL8B, FBXW4, EDIL3, YWHAG, SPIN1, TBR1, INA, CAMK2N1, PPP1R14A, LTAP1, FAF1, PDXDC1, NCOA7, KHDRBS3, SF3B5, SUN1, KBTBD6, PTPRG, KIAA0930, CALM2, RTF1, CDK5R2, TERF2IP, ATP5PF, SERF2, RUFY3, ATP5PD, GABARAPL2, PPP3CA, VSNL1, SNX3, NDUFA1, FXYD6, PSIP1, SUPT6H, AEBP1, BRAF, DDB1, STXBP5, LZTS3, NUDC, DLGAP2, NLRP1, LMO3, AUTS2, ARL6IP1, ARHGAP23, CERS2, PDXK, APBB1, LARGE1, CLSTN1, FAM171B, DAB1, HHATL, TNRC6A, NDUFV2, TPD52, MAZ, TSPYL4, RPS27A, TPT1, CREG2, RPL15, UBE2Z, NCOR1, RPS6, SMYD3, DNAJA1, FXR1, ZSWIM6, TMCC1, PXK, CDIP1, TRAPPC9, C11orf58, SDF4, METTL26, CSMD1, MYRF, APLNR, TMEM144, HADHB, BTF3, SNX29, PCDHGA1, IQCK, GRIA4, KIF5A, SNCB, SSNA1, ZFP91, SSU72, PLLP, SASH1, NDUFA13, KIAA0513, LUC7L3, MAG, ABHD12, HNRNPD, PAPSS1, GNB1, PSAT1, BMPR2, DDRGK1, SDC4, ZBTB38, UBE2L3, HP1BP3, IPCEF1, DTX3, BICD1, EXOC7, MORF4L1, RPL9, B4GAT1, SLC6A17, DPYSL2, RPL41, SCARB2, GAS7, KIF2A, CCNH, EIF1AX, XRCC6, MYCBP2, TOMM7, RBX1, ATP2B1, MAGED1, MT-ND3, SYT11, OSBP2, PHACTR1, MAP1LC3B, S100B, PRPF19, DNER, PGBD5, TMEM130, TPPP, CAPZB, RPL36A, SLC25A4, VPS4A, NDUFB11, OST4, NAPA, DMTN, DOCK10, TAOK3, MAP7D1, APLP1, MAP2K1, MLF2, ATOX1, MDH1, MRFAP1L1, TMEM230, NPTN, PTPRD, CHMP2A, GOLGA4, RNF208, DNAJC8, CGGBP1, LRRTM4, PGAP4, MICOS13, IGIP, SELENOM, TXNIP, MARCKS, NDUFA3, ROBO1, ANXA11, SCRG1, USP33, CDC42, HDLBP, DENND5B, CAMSAP2, PBXIP1, ABR, HABP4, THY1, GLUD1, CMPK1, BPTF, ARFGEF3, NPAS3, ARMH4, SFPQ, HSPA5, AK1, MICOS10, DHX30, HBA2, UBE2D3, GPS2, GMFB, MSRA, UBE2V2, NDUFS2, PLA2G4C, CEND1, DNAJC5, IFITM2, CRTAP, SYT7, SUPT5H, FXYD7, NTRK3, PPIA, RPS21, AQP4, CYRIA, NLGN2, RNASE1, SH3PXD2A, GSPT1, MAP4K4, TRIM37, PNKD, GRIN1, CLNS1A, QKI, SLC38A2, SLC17A7, FOXJ3, ENPP2, ENO1, LUC7L, ATP2A2, ATP5MC2, CLPTM1, PDE1C, H2AZ1, STAT3, TMBIM6, NRXN3, CDKN1C, RALGDS, NCAM2, ADGRB3, KANK1, NSF, PDE4DIP, MAPRE3, VPS28, KIF3C, NCOA1, PPP1CB, USP11, SYNPR, TCF12, PAQR8, SPP1, ARNT2, TAX1BP1, LPP, GRM3, CBX6, MRTFA, NFIA, RAB5B, NAPB, RPL10, NALCN, CACNA1A, DENND1A, SCD, NDRG4, ZFP36L2, H3-3B, MYL12B, MAOB, SREBF2, COPS6, AHSA1, CFL1, MRPL51, MED13L, PSMB4, TAOK1, ARGLU1, RPL4, TSC22D3, TPST1, DAZAP2, GPR37, MTURN, COPS9, GRIA1, RPRD2, PGRMC1, ARHGEF4, CTDSP2, ST8SIA3, RPL31, CLTC, RERE, SPCS1, TRIM2, SLC39A11, HECW1, PLXDC2, ACO2, GRIN2A, NRG1, IRS2, SLC44A1, SPTAN1, SAR1B, KCNJ3, PSME3IP1, RNF145, SNTG1, COX5A, DGKG, NDFIP1, DAD1, HNRNPA1, CD47, CBR1, UBE2M, PPFIA2, MT-CO3, SAMD8, RPS27L, HLF, PSD, WDR45B, LGALS1, RPS6KA5, HINT1, FBXL17, CAPZA2, HSBP1, SKP1, OXR1, SGTA, NAV2, ANXA6, KAT2B, RAB11FIP3, MBOAT7, TMEM245, CERCAM, CDKN1B, RPL35, CAMKV, ANP32A, TXNL1, LARP1, GNAO1, YPEL3, ZFAND5, MFSD12, IGSF8, PGM2L1, AFF3, POMP, CUTA, DIRAS2, TPM4
